Gene lists read by software from the paper's tables and supplementary files (Rummagene). Names were converted to human gene symbols, whatever the organism studied; row order is not kept.

Genes (5): STAT6, STAT3, STAT1, STAT2, STAT4
Column: jkst-1-3.nxml--Gene
Caption: studies have defined roles for STAT6 in airway epithelial cells and smooth muscle cells (**Table 2**)  Table 2. STAT target genes in airway and skin cellsIL-9IL-17AOncostatin MPDGFIL-4 and IL-13IL-13IL-4

Paper: PMC3670132
